Paper: PMC7509170
Source: Rummagene, which extracts columns of genes from supplementary tables. Genes are given as human symbols even where the study used another organism, and not in the table's order.

Column: Table_2.XLSX-DEG-DEGs_based_on_GSE42148
Caption: 2C,D. The full list of DEGs, DMCs, DMGs, and DEMGs can be found in **Supplementary Table S2**  Full list of DEGs, DMCs, DMGs, and DEMGs  Click here for additional data file
Genes (1818): AADACL3, ABCA13, ABCC1, ABCC5, ABCC8, ABCD3, ABHD13, ABHD2, ABHD6, ABI3, ABL1, ACKR5, ACOT12, ACP3, ACR, ACSL3, ACSM2B, ACSM3, ACSM5, ACSS3, ACTL10, ACTMAP, ACVR1B, ACVR2A, ACVRL1, ADA, ADAM20, ADAMTS14, ADARB2, ADGRA3, ADIPOR1, ADORA2B, ADPGK, ADPRHL1, ADRA1D, ADRB2, AFDN, AFF4, AFP, AGBL1, AGK, AGO4, AGXT, AHR, AIM2, AKAP17A, AKAP19, AKAP8, AKAP8L, AKAP9, AKR1C3, AKR1E2, AKT2, ALG10, ALG10B, ALOX15, ALPL, AMMECR1L, AMPD2, AMTN, AMY1C, ANKHD1, ANKRD13C, ANKRD31, ANKRD36B, ANKRD44, ANKRD45, ANKRD46, ANKRD6, ANTKMT, ANXA11, ANXA13, AP3D1, APOA4, APOH, APOL5, APOM, AQP10, AQP7, AQP9, AREG, ARG1, ARHGAP11A, ARHGAP12, ARHGAP15, ARHGAP24, ARHGAP27, ARHGAP35, ARHGAP9, ARHGEF1, ARHGEF10, ARHGEF15, ARHGEF6, ARID4A, ARMC7, ARR3, ARRDC5, ARSG, ART3, ASAP1, ASAP3, ASCL2, ASF1B, ATAD1, ATF7, ATG16L2, ATL1, ATOSB, ATP13A1, ATP6V0A4, ATP6V1B1, ATP8B3, ATPAF1, ATRN, ATXN1L, AVL9, AWAT1, AWAT2, AXDND1, AZU1, B3GNT3, B3GNT5, B4GALT1, BAALC, BAG2, BAIAP2, BAIAP2L1, BAK1, BATF, BBS10, BBS12, BBS9, BCDIN3D, BCKDK, BCL2A1, BCL7B, BEGAIN, BEND7, BET1, BEX1, BEX4, BHLHE40, BICD1, BIN3, BLTP3B, BMP2K, BOK, BOLA1, BORA, BPI, BRD10, BRD4, BRI3BP, BSX, BTBD7, BTN3A2, BYSL, BZW1, C11orf68, C12orf60, C12orf76, C14orf132, C17orf107, C19orf25, C19orf53, C1QTNF12, C1QTNF6, C1R, C1orf35, C2CD3, C2orf42, C2orf72, C3orf62, C4orf17, C4orf51, C5orf52, C5orf58, C6orf141, C6orf58, C8B, C8orf76, C9orf40, C9orf57, C9orf72, CA5A, CABLES2, CABS1, CACNA1F, CALCA, CALCRL, CALHM2, CAMK1D, CAMKK1, CAMKK2, CAMP, CAP1, CAPN3, CAPSL, CARMIL1, CASS4, CBLN3, CBR1, CBR4, CBX4, CCDC117, CCDC124, CCDC127, CCDC138, CCDC142, CCDC28B, CCDC50, CCDC51, CCDC77, CCDC85B, CCKBR, CCL1, CCL15, CCL17, CCL4L1, CCL5, CCND1, CCNG2, CCNL1, CCNY, CCNYL1, CCPG1, CCR9, CD101, CD14, CD226, CD247, CD27, CD34, CD40LG, CD59, CD69, CDADC1, CDC42, CDC42EP3, CDC42SE1, CDH16, CDHR1, CDK11B, CDK5RAP3, CDK8, CDKL2, CDKN1C, CDKN2D, CDR2, CEACAM6, CEBPB, CEBPG, CELF2, CEND1, CENPV, CEP68, CEP76, CEP83, CEP85L, CES3, CES4A, CETN3, CFAP119, CFAP96, CFLAR, CHCHD10, CHCHD4, CHCT1, CHD3, CHIT1, CHPT1, CHRAC1, CHRD, CHRNA4, CHRNA7, CHRNB1, CHRNB2, CHST11, CIC, CILP, CIMAP3, CITED4, CKAP2L, CLCNKA, CLEC4C, CLEC4E, CLEC5A, CLEC7A, CLK4, CLN6, CLSTN2, CLYBL, CMKLR1, CMTM1, CMTR2, CNOT9, CNP, CNTN1, CNTN2, COA4, COA6, COL10A1, COL17A1, COL4A5, COPS7B, COQ10B, CPA2, CPA3, CPNE2, CPOX, CPPED1, CPXM2, CRACD, CRIP1, CRIP2, CRISP2, CRISP3, CRLF2, CRTAP, CRTC3, CRYZL1, CSAG1, CSE1L, CSF2RA, CSF3R, CSGALNACT2, CSKMT, CSNK1D, CSRNP1, CST5, CST7, CSTF2, CTAG1A, CTBP1, CTDSP2, CTF1, CTNNBIP1, CTNS, CTSK, CTTNBP2, CTU1, CUEDC1, CUZD1, CX3CR1, CXCL1, CXCL6, CXCL8, CXCR4, CXorf65, CYP1A2, CYP2J2, CYP2U1, CYP3A7, CYP4A22, CYP4F12, CYP4F2, CYP7B1, CYSLTR2, CYTIP, DAPK2, DARS2, DBT, DCAF6, DCDC1, DDIAS, DDIT3, DDIT4L, DDX1, DDX17, DDX3X, DDX3Y, DDX4, DDX5, DECR1, DEFA4, DEFB103A, DEFB135, DENND2D, DENND3, DENND5A, DGAT1, DGKK, DHFR2, DHRSX, DHX36, DHX40, DIAPH2, DIP2A, DIPK2B, DKKL1, DLK2, DLL3, DMRT2, DMRTC2, DNAAF10, DNAAF4, DNAAF6, DNAJC24, DOCK2, DOCK4, DOCK6, DOT1L, DPPA3, DRC9, DRD2, DSC3, DTX4, DUSP1, DUSP16, DUX3, DYNLL1, DYNLL2, DYNLT5, DYRK2, EAF2, EBF2, EBPL, ECI2, EDEM1, EDN3, EED, EEF1AKMT1, EEF1AKMT2, EFCAB7, EFHD2, EFNA4, EGR1, EGR2, EGR3, EGR4, EIF2A, EIF2B2, EIF4G3, EIF5, ELAC1, ELANE, ELF3, ELL, ELL2, ELMOD2, ELP6, EMC9, EME2, EN1, ENHO, ENPP3, ENPP4, ENTPD8, EPB41, EPC2, EPCAM, EPHB1, EPHB3, EPPIN, EPS15L1, ERAS, ERCC6L2, ERF, ERG28, ERGIC1, ERICH3, ERLIN1, ERN1, ERO1A, ERVFRD-1, ESX1, ETAA1, ETF1, ETV2, EXOSC3, EXOSC6, EYA3, EZHIP, EZR, F2RL3, F8A1, FADD, FAIM, FAM110A, FAM111A, FAM114A1, FAM151B, FAM156A, FAM156B, FAM193B, FAM194C, FAM209A, FAM209B, FAM217A, FAM222A, FAM32A, FAM43A, FAM50B, FAM81A, FAM90A10, FAM9B, FANCF, FANCL, FASLG, FASTKD1, FASTKD2, FAT2, FBH1, FBN3, FBRS, FBXO24, FBXO3, FBXO30, FBXW10B, FCAR, FCGR2C, FEM1B, FER, FETUB, FGFBP3, FHL2, FIG4, FIGN, FKBP5, FLNC, FLOT2, FLYWCH1, FMNL1, FN1, FNDC3B, FOSB, FOXA3, FOXJ2, FOXK1, FOXK2, FOXL2NB, FOXN3, FOXO1, FOXO3, FOXO4, FPR3, FREM2, FRMD7, FTHL17, FUT1, FUT4, FYRD1, FZD2, G0S2, GAB2, GABARAPL1, GABBR1, GADD45A, GADD45GIP1, GALNT3, GALNT9, GALR3, GAS1, GATA4, GATD3, GBP3, GCNT1, GEMIN6, GGA1, GGACT, GIMAP1, GIMAP5, GIMAP7, GIMAP8, GINS3, GJA1, GJB6, GLUL, GLYATL1, GMEB2, GMNN, GNA11, GNAI3, GNAQ, GNG11, GNG13, GNGT2, GNMT, GNRHR, GOLGA8A, GOLPH3L, GON4L, GOPC, GPAM, GPC3, GPER1, GPHB5, GPN2, GPR171, GPR18, GPR27, GPR37L1, GPR6, GPR68, GPSM2, GRAP2, GRB7, GREB1L, GREM2, GRID2, GRIN3B, GRK6, GRM2, GRWD1, GSDMA, GSN, GSPT1, GSPT2, GSTA5, GTF2E1, GTF2IRD2, GTSF1, GUCA1B, GUCA2A, GZF1, GZMB, GZMM, H2AB3, H2AC25, H2AC8, H2AJ, H2AZ2, H3-3B, H4C13, H4C2, HACD3, HAPSTR1, HASPIN, HAUS6, HCFC1, HCN1, HCRT, HDDC3, HDGFL1, HDHD2, HDIP1, HEATR1, HEPACAM, HERC2, HGH1, HHIP, HIC2, HIGD1C, HIGD2B, HIP1, HMGCL, HMGCR, HMGN5, HNRNPDL, HNRNPH2, HNRNPK, HNRNPL, HOXA2, HOXA4, HOXA6, HOXB4, HPGDS, HPS1, HSD17B13, HSF5, HSFX1, HSPA1B, HSPB3, HSPH1, HTR3B, HUS1B, HYKK, HYLS1, ICA1, ICAM2, ICAM4, ID1, ID3, IDS, IER5L, IFI27L1, IFI27L2, IFNAR2, IFNG, IFNL1, IGFL3, IGIP, IGLON5, IKZF5, IL11RA, IL13RA1, IL17C, IL17D, IL1R2, IL1RAP, IL20RB, IL26, IL36G, IMP3, IMPA2, IMPDH1, ING2, INHBA, INPP4A, INPP5A, INS-IGF2, INSR, INTS6L, IP6K3, IPCEF1, IQCE, IQCF2, IQGAP1, IRAK3, IRGM, IRS2, ITCH, ITGA6, ITGAV, ITGB1BP2, ITGB3BP, ITGB4, ITLN1, ITPK1, ITPRIP, IVNS1ABP, JAK1, JAKMIP3, JAML, JDP2, JMJD6, JMJD7-PLA2G4B, JUNB, JUND, KANK4, KATNIP, KBTBD3, KBTBD6, KCMF1, KCNA10, KCNC4, KCNE3, KCNJ9, KCNK13, KCNK7, KCNMB4, KCNQ1, KDM2A, KDM2B, KDM4B, KDR, KGD4, KIAA1586, KIF13A, KIF7, KIFAP3, KIFBP, KIFC1, KIR2DL2, KIR2DL5A, KIR2DS2, KIR2DS4, KIR3DL1, KIR3DL3, KIT, KLF5, KLF7, KLF9, KLHL12, KLHL15, KLHL24, KLHL25, KLHL9, KLK12, KLLN, KMO, KNCN, KNOP1, KRAS, KRCC1, KRR1, KRT13, KRT6B, KRT78, KRTAP1-1, KRTAP13-1, KRTAP19-8, KRTAP20-4, KRTAP5-6, KRTAP9-8, KRTAP9-9, KXD1, L1TD1, LAMB4, LARP4, LASP1, LATS1, LAX1, LCE6A, LCMT2, LCOR, LDAH, LENEP, LFNG, LHFPL5, LHX3, LILRB3, LIMD1, LIN54, LIN7A, LINGO2, LMOD2, LMTK2, LMX1B, LNP1, LNX2, LOC100129098, LONRF1, LPA, LPAR2, LPAR6, LRFN1, LRFN2, LRPAP1, LRRC15, LRRC25, LRRC4, LRRC40, LRRC52, LRRC75B, LRRFIP1, LRRTM2, LSG1, LTF, LUC7L3, MAEA, MAFB, MAFF, MAG, MAGOHB, MALT1, MAML2, MAML3, MAMSTR, MANEA, MAP1LC3A, MAP1LC3B, MAP4K5, MAP6D1, MAP7, MAPK13, MAPK3, MAPK8IP3, MAPK9, MAPKAP1, MAPKAPK3, MARCKS, MARCKSL1, MAST3, MATCAP1, MATCAP2, MATN3, MBD1, MBD6, MBLAC2, MBOAT7, MCC, MCFD2, MCM9, MCTS2, MDM4, MDN1, MED17, MED19, MED21, MED29, MED9, MEF2B, MEGF6, MEI1, MEMO1, MEPE, MESP2, METRN, METTL13, METTL17, MEX3C, MFAP1, MFN2, MGAM, MGAT2, MGAT4A, MGMT, MGRN1, MIB1, MICALL2, MIDN, MIS12, MIS18A, MKNK1, MLF2, MLLT1, MLLT10, MMAA, MMAB, MMP25, MMP26, MMP8, MMP9, MNT, MNX1, MOAP1, MON1A, MORN4, MPO, MPP1, MPPE1, MPPED1, MPV17L2, MPZL1, MREG, MRM1, MRPL13, MRPL17, MRPL27, MRPL36, MRPL39, MRPL44, MRPL50, MRPL51, MRPS11, MRPS14, MS4A3, MS4A7, MSANTD4, MSH3, MSRA, MSRB3, MT1A, MT1B, MT1E, MT1F, MTCL2, MTERF1, MTERF3, MTERF4, MTO1, MTRES1, MTRFR, MTSS1, MTUS2, MUC5AC, MUCL1, MXI1, MYB, MYBPC3, MYBPHL, MYH8, MYO15B, MYO7B, MYO9B, MYOM2, MYOZ3, MYRIP, MYT1L, MZF1, NAA30, NACC2, NAGS, NAMPT, NAPEPLD, NAT1, NAT8, NAV2, NAXE, NBPF14, NCAPG2, NCAPH, NCK2, NCKAP5, NCOR2, NDC80, NDUFA6, NDUFA8, NDUFAF8, NDUFS8, NECAP1, NECTIN1, NEDD1, NEDD9, NENF, NEXMIF, NFIL3, NFKBID, NFRKB, NFYA, NFYB, NHERF4, NIN, NIPAL2, NKRF, NKX2-8, NLGN3, NLRP1, NMT2, NNMT, NOL12, NPHP1, NPHS2, NPL, NPR3, NR1D1, NR3C2, NR4A2, NRBP2, NRIP3, NRN1L, NRXN2, NSFL1C, NUAK1, NUDCD1, NUDT17, NUDT8, NUP35, NUTM2G, NXF1, NXNL2, NXPE3, OBI1, OCLN, OGDH, OGFRL1, OLFM4, OLR1, OOEP, OPN5, OR10C1, OR10G4, OR13D1, OR1B1, OR1F1, OR1K1, OR2A1, OR2AG1, OR2J2, OR2T33, OR4C6, OR4E2, OR4P4, OR51I1, OR5AN1, OR5C1, OR5H2, OR5P2, OR6C76, OR6P1, OR7A5, ORAI2, ORM1, ORM2, OSER1, OSGEPL1, OSMR, OTUD3, OTUD6A, OTULIN, OVGP1, OXGR1, OXSM, P2RY6, PABPC1L, PABPC4, PACSIN2, PAG1, PAGE1, PALLD, PALMD, PAN3, PANK1, PAPSS1, PAQR5, PAQR8, PARP6, PARS2, PATE2, PATE3, PAXBP1, PAXX, PBOV1, PBX2, PCBP1, PCBP3, PCDHA12, PCDHB4, PCDHB8, PCDHGA12, PCED1A, PCMT1, PCOLCE2, PCSK2, PDE3A, PDE4B, PDE6D, PDE8A, PDE8B, PDIA5, PDLIM7, PDPK1, PDRG1, PEBP4, PECAM1, PELI1, PER1, PER3, PEX12, PEX19, PEX2, PEX5, PFAS, PGBD4, PGRMC2, PHC2, PHF2, PHKA2, PHLDA1, PHLPP2, PHYHIPL, PHYKPL, PIAS2, PID1, PIGC, PIGF, PIGV, PIGW, PIGZ, PIH1D2, PIK3C2A, PIK3CB, PIK3IP1, PIK3R3, PIK3R6, PIM3, PIP5KL1, PITX1, PKLR, PLA2G2A, PLA2G2E, PLAAT4, PLAUR, PLCB2, PLCL2, PLD1, PLEKHA7, PLEKHF1, PLEKHH1, PLIN1, PLIN4, PLK3, PLPP6, PLPPR2, PMAIP1, PMVK, PNISR, PNMA6A, PNMA8B, PNRC1, POC5, POFUT2, POLR1G, POLR1H, POLR3A, POLR3K, POMK, PON3, POP1, POR, POSTN, PPARG, PPARGC1B, PPAT, PPIAL4A, PPIL1, PPM1F, PPP1R14D, PPP1R1C, PPP1R2, PPP2CA, PPP2R2B, PPP3CA, PPP4R1, PPP4R2, PPT2, PRADC1, PRAMEF22, PRB3, PRDM9, PREPL, PRKAR1A, PRMT6, PROC, PROCR, PROK1, PROK2, PRPF18, PRR5L, PRRT4, PRSS53, PRSS54, PRXL2C, PSMB5, PSMD9, PSME4, PTBP1, PTCD1, PTCD2, PTCHD4, PTCRA, PTEN, PTGDR, PTGDS, PTGER2, PTGS2, PTPRCAP, PTPRJ, PTX3, PURA, PURB, PUS3, PVRIG, PXN, PYROXD1, QKI, QSER1, QSOX2, R3HDM1, R3HDM2, RAB22A, RAB26, RAB41, RAB43, RAD23B, RAD50, RALGAPA2, RALGPS1, RANBP9, RAP2B, RAP2C, RAPGEF6, RAPGEFL1, RAPH1, RAPSN, RARG, RARRES2, RARS1, RASGRP1, RASL10A, RASL10B, RAX2, RBBP6, RBFOX1, RBIS, RBM15B, RBM3, RBM33, RBM47, RBM6, RBMX, RBMXL1, RCN3, RDH5, RELL1, REN, RERE, RFLNB, RFPL4A, RFX3, RGL2, RGL3, RGS1, RGS18, RHBDD1, RHEBL1, RHOU, RHPN2, RIMBP2, RIMBP3, RIMKLA, RINL, RIOK2, RIPK4, RIPOR1, RLIG1, RLN1, RMND5A, RNASE12, RNASEH2A, RNF125, RNF13, RNF166, RNF169, RNF186, RNF19B, RNF217, RNF222, RNF34, RNF38, RNGTT, ROPN1L, RORB, RPL22, RPL9, RPN1, RPP25L, RPP38, RPRD1A, RPS12, RPS6KA5, RRAGD, RRAS2, RRP12, RRP8, RSPH3, RSRP1, RTN4R, RTP1, RTP4, RUMY4, RUNX1, RXRG, S100A7A, S1PR3, SAC3D1, SAMD4B, SAMD8, SAPCD1, SAT1, SC5D, SCAMP4, SCML1, SCN4B, SCP2, SCPEP1, SDE2, SDR42E1, SEC14L4, SEC22A, SELENOW, SELL, SEMG1, SENP8, SERPINA10, SERPINA12, SERPIND1, SERPINE2, SERPINI2, SERTAD3, SETD2, SF1, SF3B4, SFN, SGF29, SGK1, SGMS2, SGSM2, SH2D1A, SH2D1B, SH2D2A, SH3BP2, SHC3, SIGLEC10, SIK2, SIRPB1, SIRT4, SIT1, SIX2, SKP2, SLAMF1, SLAMF8, SLC11A1, SLC15A3, SLC16A5, SLC17A2, SLC17A9, SLC19A1, SLC1A7, SLC20A1, SLC22A12, SLC22A14, SLC22A8, SLC23A1, SLC25A12, SLC25A26, SLC25A29, SLC25A33, SLC25A34, SLC25A45, SLC26A2, SLC28A3, SLC2A3, SLC34A1, SLC35D3, SLC38A12, SLC38A7, SLC39A6, SLC39A7, SLC41A2, SLC43A3, SLC44A2, SLC45A4, SLC48A1, SLC51A, SLC52A1, SLC5A3, SLC5A9, SLC6A6, SLC7A3, SLC7A6OS, SLC8B1, SLC9A8, SLC9B1, SLITRK1, SMAD2, SMARCA1, SMC1B, SMDT1, SMG8, SMIM12, SMIM7, SNAP23, SNAPC3, SNTB1, SNX31, SNX4, SOCS4, SOCS7, SON, SORD, SOWAHB, SOWAHD, SOX17, SOX4, SP3, SPACA6, SPAG1, SPANXN4, SPATA46, SPATA6, SPECC1, SPIB, SPNS2, SPOP, SPRED2, SPRR4, SPTBN1, SPTSSB, SPTY2D1, SRF, SRGAP2, SRGN, SRRM2, SRSF2, SRSF5, SRSF6, SRSF9, SRXN1, SSC5D, SSH1, SSH3, SSX2IP, ST3GAL2, ST6GALNAC6, STAG1, STAT3, STEAP4, STIMATE, STK17B, STK24, STK32B, STK35, STK39, STK40, STKLD1, STRN, STX11, STX16, STX1B, STX5, SUGP2, SULT1C2, SUMO1, SUN3, SUPT20H, SUPT3H, SVIL, SYAP1, SYF2, SYNCRIP, SYNE3, SYP, SYT17, TAAR5, TAF1A, TAGAP, TANGO6, TARM1, TAS2R46, TATDN1, TBC1D22A, TBC1D28, TBC1D32, TBC1D5, TBX20, TBX21, TBXAS1, TC2N, TCAF2, TCERG1, TCF12, TCF15, TCP11L2, TENM2, TENT4B, TENT5A, TESK2, TET2, TEX2, TFAP2D, TFG, TFRC, TGFBR1, TGFBRAP1, TGIF2, TGM3, TGOLN2, THAP10, THAP2, THAP6, THBS4, THNSL1, THUMPD3, TIFAB, TIGAR, TIMM10, TIMM21, TIMP1, TIPE2, TLE3, TLR2, TLR8, TM6SF1, TMA16, TMCC2, TMCC3, TMEM114, TMEM116, TMEM127, TMEM132B, TMEM140, TMEM143, TMEM160, TMEM167B, TMEM170B, TMEM181, TMEM185B, TMEM186, TMEM196, TMEM213, TMEM231, TMEM250, TMEM263, TMEM39A, TMEM40, TMEM41B, TMEM50A, TMEM60, TMEM68, TMEM71, TMEM88, TMPPE, TMPRSS11E, TMPRSS11F, TMSB4X, TMUB2, TNC, TNFAIP1, TNFAIP2, TNFRSF11B, TNFRSF12A, TNFRSF19, TNFRSF8, TOGARAM1, TOP2A, TOX2, TP53I11, TP53INP2, TP53RK, TPCN2, TPM3, TPPP3, TPST1, TPTE2, TRA2B, TRAF5, TRAIP, TRAPPC11, TRAPPC2L, TRAPPC4, TRAPPC5, TRDMT1, TREM1, TRERF1, TREX1, TRIAP1, TRIB1, TRIM13, TRIM50, TRIM65, TRIM71, TRIOBP, TRMT1L, TRNP1, TRPC1, TRPM6, TRPM7, TRPV3, TRUB1, TRUB2, TSC2, TSC22D1, TSC22D2, TSHZ3, TSLIG3A, TSPAN19, TTC17, TTC38, TTLL13, TTLL3, TUBA1A, TUBE1, TUG1, TULP3, TUSC3, TXNDC15, TYW1B, UBA3, UBAP1, UBAP2L, UBE2D3, UBE2J1, UBE2R2, UBE2T, UBFD1, UBP1, UBR1, UBTFL1, UBXN10, UBXN7, UFSP1, ULBP1, UMPS, UNC5A, UPB1, UPF3A, UPP2, UQCC2, UQCC6, URM1, USF3, USP12, USP32, USP46, USP53, USP7, USP9X, UVRAG, UVSSA, VAMP1, VCPIP1, VCPKMT, VCX2, VENTX, VGLL4, VHLL, VIT, VMO1, VPS13B, VRTN, VTI1A, VWA8, WDCP, WDFY3, WDFY4, WDR54, WDR83, WDR87, WDR93, WIZ, WNK1, WNK2, WNT6, WNT9A, WWC2, WWP2, XCL1, XKR4, XRCC5, XRN2, XRRA1, YIF1B, YRDC, YTHDF1, ZBED1, ZBED4, ZBED8, ZBTB22, ZBTB24, ZBTB25, ZBTB39, ZBTB44, ZBTB47, ZBTB7B, ZBTB9, ZC2HC1C, ZC3H10, ZC3H12D, ZC3H3, ZC3H6, ZCCHC10, ZCCHC18, ZDHHC18, ZFAND3, ZFAND5, ZFP30, ZFP36, ZFP91, ZFYVE19, ZIC1, ZKSCAN4, ZMYM5, ZMYND12, ZNF100, ZNF101, ZNF107, ZNF14, ZNF17, ZNF175, ZNF180, ZNF19, ZNF2, ZNF202, ZNF212, ZNF229, ZNF232, ZNF236, ZNF239, ZNF267, ZNF281, ZNF284, ZNF320, ZNF322, ZNF350, ZNF394, ZNF407, ZNF417, ZNF425, ZNF431, ZNF433, ZNF436, ZNF445, ZNF454, ZNF460, ZNF469, ZNF473, ZNF484, ZNF487, ZNF507, ZNF512B, ZNF514, ZNF516, ZNF540, ZNF546, ZNF547, ZNF555, ZNF564, ZNF572, ZNF576, ZNF593, ZNF597, ZNF599, ZNF613, ZNF614, ZNF616, ZNF628, ZNF649, ZNF654, ZNF662, ZNF669, ZNF674, ZNF675, ZNF676, ZNF683, ZNF69, ZNF691, ZNF705D, ZNF706, ZNF713, ZNF721, ZNF728, ZNF735, ZNF738, ZNF773, ZNF783, ZNF79, ZNF816, ZNF831, ZNF879, ZNF91, ZNF92, ZNFX1, ZNRF2, ZSCAN5A, ZSWIM3, ZXDC

Column: Table_2.XLSX-DEMG-DEMGs_based_on_GSE42148_and_GSE107143
Caption: 2C,D. The full list of DEGs, DMCs, DMGs, and DEMGs can be found in **Supplementary Table S2**  Full list of DEGs, DMCs, DMGs, and DEMGs  Click here for additional data file
Genes (127): ABHD13, ABL1, ACVR1B, AKT2, ARHGAP15, ATP13A1, ATP8B3, ATXN1L, BAIAP2L1, BEGAIN, C1QTNF12, CARMIL1, CCDC138, CCNL1, CDC42, CDHR1, CELF2, CHD3, CHRNB2, CIMAP3, CLYBL, CRTC3, DDX5, DENND3, DENND5A, DHX40, DOCK6, DOT1L, DYNLL2, FER, FN1, G0S2, GNMT, GPSM2, H3-3B, HHIP, HYKK, IKZF5, INPP4A, IRAK3, IRS2, ITGB4, IVNS1ABP, JUND, KDM2A, KDR, KIF13A, KIFC1, KLHL12, LHX3, LPAR2, MAFB, MAGOHB, MAML2, MAML3, MARCKS, MBD6, MCFD2, MCM9, MICALL2, MLLT10, MMAB, MSRB3, MYT1L, NAV2, NCKAP5, NR1D1, NXPE3, PAPSS1, PAXBP1, PBX2, PCOLCE2, PCSK2, PDLIM7, PER3, PLEKHH1, PLPPR2, PNISR, PPARGC1B, PPP3CA, PROK2, PRPF18, PRRT4, PTGER2, PTGS2, R3HDM1, RAB26, RAB43, RAPGEF6, RBM47, RGL3, RNF169, RPS6KA5, RRAGD, RXRG, SDE2, SF1, SON, SORD, SOX4, SRSF6, ST3GAL2, STAT3, STK35, SUGP2, SUPT20H, SYNCRIP, TBX20, TCP11L2, TENT4B, THBS4, TLE3, TMEM196, TP53I11, TRIM71, TRIOBP, TSC22D2, TSPAN19, UBA3, UBE2D3, ULBP1, USF3, WIZ, XRN2, XRRA1, ZIC1, ZNF445

Column: Table_2.XLSX-DEMG-Unnamed_1
Caption: 2C,D. The full list of DEGs, DMCs, DMGs, and DEMGs can be found in **Supplementary Table S2**  Full list of DEGs, DMCs, DMGs, and DEMGs  Click here for additional data file
Genes (206): ABCC1, ABHD2, ADAMTS14, ADPGK, AFDN, AGK, AGO4, AGXT, AKAP8L, AMPD2, ANKRD6, AQP9, AREG, ARHGAP24, ARHGAP35, ARSG, ASAP1, ATF7, ATG16L2, ATP6V1B1, AXDND1, B4GALT1, BCL7B, BHLHE40, BLTP3B, BZW1, C6orf141, CABLES2, CAMKK1, CAMKK2, CAP1, CAPN3, CCL1, CCNY, CD34, CD59, CDADC1, CDC42EP3, CDC42SE1, CDR2, CEACAM6, CFLAR, CHPT1, CHST11, CITED4, CLN6, CNTN1, CNTN2, CPNE2, CSF3R, CSGALNACT2, CSNK1D, CUEDC1, CXCL6, DIP2A, DYNLT5, EEF1AKMT2, EFHD2, ELL2, EPHB1, ERGIC1, EZR, FAM193B, FBN3, FEM1B, FIGN, FKBP5, FLOT2, FNDC3B, FOXK2, FUT4, GABBR1, GGA1, GLUL, GRK6, H2AJ, HERC2, HIC2, HNRNPL, ICA1, IFNAR2, IMPA2, IMPDH1, INPP5A, IPCEF1, ITCH, ITPRIP, JMJD6, KCNQ1, KDM2B, KIF7, KIT, KRAS, LASP1, LNP1, LRRC25, LRRFIP1, MAEA, MAP1LC3A, MAP7, MAPKAP1, MAPKAPK3, MARCHF8, MATCAP1, MED29, MEGF6, MFN2, MGAT4A, MGRN1, MLF2, MMP25, MMP9, MPO, MPPE1, MPZL1, MS4A3, MSRA, MTERF4, MYB, MYO7B, NACC2, NAT8, NCAPG2, NCOR2, NECTIN1, NFIL3, OCLN, OGDH, OLFM4, OTULIN, PAQR5, PER1, PEX5, PIK3R6, PLAUR, PLCL2, PLD1, PLIN4, PPM1F, PPP2CA, PTBP1, PTCD2, PTEN, PTPRJ, RALGAPA2, RBBP6, RBM15B, RELL1, RERE, RIPOR1, RNF166, ROPN1L, RPL22, RUNX1, SCAMP4, SGK1, SGSM2, SH3BP2, SLC11A1, SLC17A9, SLC19A1, SLC23A1, SLC25A45, SLC43A3, SLC48A1, SLC51A, SLC8B1, SMDT1, SNTB1, SPAG1, SPRED2, SPTBN1, SRF, SRXN1, SSH3, STAG1, STK24, STK40, SVIL, TENM2, TGOLN2, TM6SF1, TMEM143, TNFRSF12A, TP53INP2, TPCN2, TPM3, TPST1, TRDMT1, TREM1, TRERF1, TRIB1, TRPM6, TTLL3, UBE2J1, USP12, UVSSA, VAMP1, VENTX, WDFY4, YTHDF1, ZBTB25, ZBTB7B, ZDHHC18, ZMYM5, ZXDC

Column: Table_2.XLSX-DEMG-Unnamed_2
Caption: 2C,D. The full list of DEGs, DMCs, DMGs, and DEMGs can be found in **Supplementary Table S2**  Full list of DEGs, DMCs, DMGs, and DEMGs  Click here for additional data file
Genes (97): ADARB2, ADORA2B, ALG10B, ARHGAP12, ARHGEF10, ASCL2, ATAD1, BAG2, BBS12, C1orf35, CCDC117, CETN3, CLK4, CPOX, CST7, CTTNBP2, DDIT4L, DKKL1, DLL3, DMRT2, DSC3, EED, FANCF, FANCL, FASTKD2, FHL2, FREM2, GMNN, GOPC, GPN2, GPR6, GRAP2, GREB1L, GRID2, H2AC25, H4C2, HDHD2, IFI27L2, KIFBP, L1TD1, MCC, MIS12, MPPED1, MRPL39, MSANTD4, MTRFR, NDC80, NDUFS8, NEDD1, PALLD, PAXX, PCDHA12, PDE8B, PHYHIPL, PID1, PIGF, PMVK, POLR1G, POLR1H, POLR3A, POR, PTGDR, PYROXD1, RASL10A, RBFOX1, RHBDD1, RPP25L, RPRD1A, SGF29, SIRT4, SLC5A3, SLITRK1, SPIB, SYT17, TC2N, TENT5A, TFAP2D, TMEM132B, TMEM41B, TNFRSF19, TPPP3, TRAPPC4, TRAPPC5, TRNP1, TSC22D1, TUBE1, UNC5A, VCPIP1, WNT6, ZBTB9, ZC3H10, ZFYVE19, ZNF229, ZNF232, ZNF540, ZNF564, ZNF613

Column: Table_2.XLSX-DEMG-Unnamed_3
Caption: 2C,D. The full list of DEGs, DMCs, DMGs, and DEMGs can be found in **Supplementary Table S2**  Full list of DEGs, DMCs, DMGs, and DEMGs  Click here for additional data file
Genes (87): AADACL3, ABCC8, AIM2, CALHM2, CCDC127, CCDC77, CDKN1C, CHRNA4, CMTR2, CRIP1, CRIP2, CX3CR1, DENND2D, DHX36, DNAJC24, DOCK4, ELMOD2, ELP6, EPHB3, ETV2, F2RL3, FAIM, FAM43A, GALNT3, GATD3, GIMAP8, HAUS6, HMGCR, HOXA2, ID3, IER5L, IL26, ITGB3BP, KBTBD6, KLHL25, LFNG, LIMD1, MON1A, MUCL1, MYOM2, NRXN2, P2RY6, PATE3, PIGV, PIH1D2, PITX1, PPP2R2B, PPT2, PREPL, PRR5L, RAD50, RARG, RBIS, RLIG1, RNGTT, RSRP1, SLAMF8, SLC38A12, SNAPC3, SOWAHB, SSC5D, ST6GALNAC6, STX5, SUN3, TBC1D32, TCF12, TMA16, TMEM181, TMEM263, TNFAIP1, TNFRSF8, TREX1, TRIAP1, TRIM13, TRPC1, UBE2T, UBP1, UBR1, USP53, VGLL4, ZBTB24, ZC2HC1C, ZC3H6, ZNF212, ZNF593, ZNF706, ZNRF2
